Paper: PMC13748619 (part 3 of 4)
Source: Rummagene, which extracts columns of genes from supplementary tables. Genes are given as human symbols even where the study used another organism, and not in the table's order.

Column: 41467_2026_78418_MOESM3_ESM.xlsx-AD-4_IgG_Protein-Gene_Symbol
Genes (354): ACACB, ACO2, ACOT13, ACOT7, ACTB, ACTG1, ACTG2, ACTR1B, ACYP2, ADD1, ADD3, AHNAK, AKR1B1, ALAD, ALB, ALDH1A1, ALDH6A1, ALDH9A1, ALDOA, ALDOC, ALOX15B, ALOXE3, ANXA2, AP2A1, APP, AQP4, ARF3, ARG1, ARHGDIA, ARL8B, ATP1A1, ATP1A2, ATP1A3, ATP1B1, ATP2B1, ATP5F1A, ATP5F1B, ATP5F1C, ATP5MC3, ATP5ME, ATP6V0A1, ATP6V1B2, BLMH, BSG, BTBD7, C4A, CA1, CA2, CACYBP, CALML5, CAMK2A, CAMK2G, CAMSAP1, CAPNS2, CAPZA2, CAPZB, CASP14, CAT, CBR1, CBX6, CCDC180, CDC42, CDSN, CFL1, CHTOP, CKB, CLTC, CNP, CNRIP1, CNTN1, COTL1, COX5B, COX6C, COXFA4, CP, CRMP1, CRYAB, CSRP1, CST3, CTPS1, CTSD, CTSZ, CYB5R3, CYCS, DCD, DDN, DEFA1, DLAT, DLD, DPYSL2, DPYSL5, DSC1, DSG1, DSP, DSTN, DYNLRB1, EEF1A1, EEF1A2, ENO1, ENO2, EPB41L1, EPB41L2, EPB41L3, EZR, FAM237A, FAU, FLG2, FLNA, FOCAD, FSCN1, FTH1, GAP43, GAPDH, GDA, GDI1, GFAP, GGCT, GJA1, GLUD1, GLUL, GNA11, GNAO1, GNB1, GOT1, GOT2, GPI, GPT, GSDMA, GTF2IRD2B, H1-0, H1-10, H1-4, H2AC11, H2AC4, H2AX, H2BC17, H2BC5, H3-7, H3C1, H4C1, HADHB, HAGH, HAL, HAPLN2, HBA1, HBB, HEPACAM, HINT1, HK1, HNRNPA0, HNRNPA1, HNRNPA2B1, HNRNPC, HP, HRNR, HSP90AA1, HSP90AB1, HSPA1B, HSPA5, HSPA8, HSPB1, IDE, IFIT1, IGLL5, IGSF8, IMPACT, INA, JUP, KIF20B, KLHL29, KPLCE, KPRP, KRT1, KRT10, KRT14, KRT15, KRT16, KRT17, KRT2, KRT26, KRT27, KRT28, KRT5, KRT6A, KRT7, KRT71, KRT72, KRT74, KRT75, KRT77, KRT78, KRT79, KRT80, KRT85, KRT9, LDHA, LDHB, LGALS1, LGALS3, LORICRIN, MACROH2A1, MAPT, MARCKS, MAT2A, MBP, MCCC1, MDH1, MDH2, MDK, ME1, MIF, MLC1, MLF2, MOG, MT-CO2, MYH10, NDUFA12, NDUFA13, NEFH, NEFL, NEFM, NIPSNAP1, NNT, NRCAM, NSF, OXCT1, PADI2, PAFAH1B1, PARK7, PC, PCCA, PCCB, PCYT2, PDXK, PEBP1, PEPD, PFN2, PGAM1, PHB2, PKM, PKP1, PLEC, PLP1, PNO1, PPIA, PRDX1, PRDX2, PRDX3, PRDX6, PRSS1, PRSS3, PSD3, PSMA1, PSMA2, PSMA5, PSMA6, PSMA7, PSMB2, PSMB4, PSMB5, PSMB6, PYGB, QDPR, RAB10, RAB14, RAB2A, RAB3A, RAB5C, RAB6A, RAB6B, RAB7A, RAC2, RAI14, RALA, RAN, RBM14, RPL21, RPL22, RPL23A, RPL24, RPL26, RPL27, RPL28, RPL31, RPL35, RPL35A, RPL38, RPL39, RPL6, RPL7A, RPS11, RPS24, RPS26, RPS3, RPS7, S100A14, S100A7, S100A8, S100A9, SELENBP1, SEPTIN11, SEPTIN2, SEPTIN7, SEPTIN8, SEPTIN9, SF3A2, SFN, SFPQ, SIRT2, SLC1A2, SLC1A3, SLC25A11, SLC25A12, SLC25A3, SLC25A6, SNRPD1, SNRPD2, SNRPD3, SRP9, SSBP1, STXBP1, SUB1, SUCLA2, SYN1, SYN2, TALDO1, TFAP2D, TGM1, THAP5, THY1, TKT, TOP2A, TPP1, TUBA1A, TUBA4A, TUBB, TUBB2A, TUBB3, TUBB4A, TUBB6, TUFM, TXN, UCHL1, UQCRC2, UQCRFS1, VCAN, VDAC1, VDAC2, VDAC3, VIM, WDR1, XDH, YWHAG, YWHAZ

Column: 41467_2026_78418_MOESM3_ESM.xlsx-AD-4_IgG_Peptide-Gene_Symbol
Genes (450): ACACB, ACO2, ACOT13, ACOT7, ACTB, ACTC1, ACTG1, ACTG2, ACTN4, ACTR1B, ACYP2, ADD1, ADD2, ADD3, AHCY, AHNAK, AKR1B1, ALAD, ALB, ALDH1A1, ALDH6A1, ALDH9A1, ALDOA, ALDOC, ALOX15B, ALOXE3, ANXA2, AP2A1, AP2M1, APP, AQP4, ARF3, ARG1, ARHGDIA, ARL8B, ASRGL1, ASS1, ATP1A1, ATP1A2, ATP1A3, ATP1B1, ATP2B1, ATP5F1A, ATP5F1B, ATP5F1C, ATP5MC3, ATP5ME, ATP6V0A1, ATP6V1B2, B2M, BLMH, BSG, BTBD7, C3orf62, C4A, CA1, CA2, CACYBP, CADM2, CALM3, CALML5, CAMK2A, CAMK2G, CAMSAP1, CAMSAP2, CAP1, CAPN1, CAPNS2, CAPZA1, CAPZA2, CAPZB, CASP14, CAT, CBR1, CBX6, CCDC180, CDC42, CDSN, CFL1, CHTOP, CISD1, CKB, CKMT1A, CLDN11, CLTC, CNP, CNRIP1, CNTN1, COL4A1, COTL1, COX5B, COX6C, COX7A2, COXFA4, CP, CRMP1, CRYAB, CRYM, CSRP1, CST3, CTPS1, CTSD, CTSZ, CYB5R3, CYCS, CYP2A13, DCD, DDAH1, DDN, DEFA1, DLAT, DLD, DNAH6, DNAJA3, DNM2, DPYSL2, DPYSL5, DSC1, DSG1, DSP, DSTN, DYNLRB1, EEF1A1, EEF1A2, EEF2, ENO1, ENO2, EPB41L1, EPB41L2, EPB41L3, EPDR1, EZR, FABP5, FABP9, FAM237A, FAU, FGB, FLG2, FLNA, FOCAD, FSCN1, FTH1, GAP43, GAPDH, GDA, GDI1, GFAP, GGCT, GJA1, GLUD1, GLUL, GNA11, GNAO1, GNB1, GOT1, GOT2, GPI, GPT, GSDMA, GTF2IRD2B, H1-0, H1-10, H1-4, H2AC11, H2AC4, H2AX, H2BC17, H2BC5, H3-7, H3C1, H4C1, HADHB, HAGH, HAL, HAPLN2, HBA1, HBB, HEPACAM, HINT1, HK1, HNRNPA0, HNRNPA1, HNRNPA2B1, HNRNPA3, HNRNPC, HNRNPH1, HP, HRNR, HSP90AA1, HSP90AB1, HSPA12A, HSPA1B, HSPA5, HSPA8, HSPB1, IDE, IDH1, IDH2, IDH3G, IFIT1, IGLL5, IGSF8, IMPACT, INA, JUP, KIF20B, KLHL29, KPLCE, KPRP, KRT1, KRT10, KRT14, KRT15, KRT16, KRT17, KRT2, KRT26, KRT27, KRT28, KRT5, KRT6A, KRT6B, KRT7, KRT71, KRT72, KRT74, KRT75, KRT77, KRT78, KRT79, KRT80, KRT85, KRT9, LDHA, LDHB, LGALS1, LGALS3, LMNA, LORICRIN, LRRC8E, MACROH2A1, MAPT, MARCKS, MAT2A, MBP, MCCC1, MDH1, MDH2, MDK, ME1, MIF, MLC1, MLF2, MOG, MRPL38, MT-CO2, MYH10, MYH13, MYH14, MYL6, NACA, NAGA, NCAM1, NCCRP1, NDUFA12, NDUFA13, NDUFB10, NDUFS4, NDUFS6, NDUFS7, NEFH, NEFL, NEFM, NFASC, NIPSNAP1, NIPSNAP3A, NME3, NNT, NONO, NPTN, NRAS, NRCAM, NSF, OXCT1, PADI2, PAFAH1B1, PARK7, PC, PCCA, PCCB, PCMT1, PCYT2, PDHA1, PDXK, PEBP1, PEPD, PFKM, PFN2, PGAM1, PGK1, PHB2, PITHD1, PKM, PKP1, PLEC, PLEKHA7, PLP1, PNO1, PPIA, PRDX1, PRDX2, PRDX3, PRDX5, PRDX6, PRKCG, PRSS1, PRSS3, PSD3, PSMA1, PSMA2, PSMA3, PSMA5, PSMA6, PSMA7, PSMB2, PSMB4, PSMB5, PSMB6, PURA, PYGB, QDPR, RAB10, RAB14, RAB2A, RAB35, RAB3A, RAB5C, RAB6A, RAB6B, RAB7A, RAC2, RAI14, RALA, RALY, RAN, RBM14, RPL21, RPL22, RPL23, RPL23A, RPL24, RPL26, RPL27, RPL27A, RPL28, RPL31, RPL32, RPL35, RPL35A, RPL38, RPL39, RPL6, RPL7A, RPL8, RPS11, RPS14, RPS20, RPS24, RPS26, RPS3, RPS7, RTKN2, S100A14, S100A7, S100A8, S100A9, SELENBP1, SEPTIN11, SEPTIN2, SEPTIN3, SEPTIN4, SEPTIN5, SEPTIN7, SEPTIN8, SEPTIN9, SERPINB1, SERPINB12, SF3A2, SFN, SFPQ, SIRT2, SLC1A2, SLC1A3, SLC25A11, SLC25A12, SLC25A3, SLC25A6, SNRPD1, SNRPD2, SNRPD3, SPTAN1, SPTBN4, SRP9, SRSF3, SRSF8, SSBP1, STXBP1, SUB1, SUCLA2, SV2A, SYN1, SYN2, TALDO1, TFAP2D, TGM1, THAP5, THY1, TKT, TOP2A, TPM3, TPP1, TUBA1A, TUBA4A, TUBB, TUBB2A, TUBB2B, TUBB3, TUBB4A, TUBB6, TUFM, TXN, UACA, UAP1, UCHL1, UQCRC1, UQCRC2, UQCRFS1, UQCRQ, VCAN, VDAC1, VDAC2, VDAC3, VIM, VPS29, WDR1, XDH, YOD1, YWHAE, YWHAG, YWHAZ

Column: 41467_2026_78418_MOESM3_ESM.xlsx-pS65-Ub_AD-4_Protein-Gene_Symbol
Genes (734): A2M, ABAT, ABCB1, ABCF1, ABHD10, ABLIM1, ABLIM3, ACAA2, ACACA, ACAT1, ACIN1, ACO2, ACOT7, ACTB, ACTBL2, ACTC1, ACTG1, ACTG2, ACTN4, ACTR1A, ACTR1B, ACYP2, ADAP1, ADD1, ADD2, ADD3, ADH5, AGRN, AHCY, AHCYL1, AHSA1, AKR1B1, ALB, ALDH1A1, ALDH2, ALDH5A1, ALDH6A1, ALDH9A1, ALDOA, ALDOC, ALYREF, ANK2, ANLN, ANXA2, AP2A1, AP2B1, AP2M1, AP2S1, AP3D1, APCS, APOA1, APOA2, APOD, APOE, APP, AQP4, ARF3, ARF4, ARG1, ARGLU1, ARHGDIA, ARHGEF2, ARHGEF6, ARL6IP4, ARL6IP5, ARL8A, ARPC1A, ARPC2, ARPC4, ATIC, ATP1A1, ATP1A2, ATP1A3, ATP1B1, ATP2A2, ATP2B1, ATP2B2, ATP2B4, ATP5F1A, ATP5F1B, ATP5F1C, ATP5MF, ATP6V0A1, ATP6V1A, ATP6V1B2, ATP6V1G2, AZGP1, B2M, BAG2, BAG3, BANF1, BCAN, BCAP31, BCLAF1, BLMH, BRIX1, BSN, BUD13, C18orf63, C3, C4A, C4B, CA1, CA2, CACYBP, CADM3, CALML5, CAMK2A, CAMK2B, CAMK2D, CAMK2G, CANX, CAP1, CAP2, CAPZA2, CAPZB, CASP14, CBR1, CCDC177, CCDC180, CCDC85B, CD47, CD81, CD9, CDC42, CDSN, CENPV, CFL1, CGNL1, CHD4, CHDH, CHTOP, CKB, CLDN11, CLIP2, CLTC, CLU, CNDP2, CNP, CNRIP1, CNTN1, CNTN2, CNTNAP1, COL4A2, CORO2B, COTL1, COX5B, CP, CPQ, CRMP1, CRYAB, CRYL1, CRYM, CSNK1A1, CSRP1, CST3, CTSB, CTSD, CYB5R3, CYCS, CYFIP2, DCD, DCLK1, DCLK2, DCTN1, DCTN5, DDAH1, DDB1, DDX17, DDX23, DDX3X, DDX46, DDX5, DEFA1, DHX9, DKC1, DLAT, DLD, DNM1, DPP6, DPYSL2, DPYSL4, DPYSL5, DSC1, DSG1, DSP, DST, DSTN, DYNC1H1, DYNLL1, DYNLRB1, EEF1A1, EEF1A2, EEF1G, EEF2, EIF5B, ELOC, ENO1, ENO2, EPB41L1, EPB41L2, EPB41L3, EPDR1, EPHX1, ERH, ESD, EWSR1, EZR, FAM149B1, FAM199X, FARP1, FAU, FBL, FBXO2, FGA, FGB, FGG, FHL1, FLG2, FLNC, FMNL2, FSCN1, FTH1, FTL, FTSJ3, FXR2, GABARAP, GABRB2, GANAB, GAPDH, GAR1, GARS1, GDA, GDAP1, GDI1, GDI2, GFAP, GJA1, GLIPR2, GLO1, GLUD1, GLUL, GNAI1, GNAO1, GNAQ, GNAZ, GNB1, GNB2, GNB4, GOT1, GOT2, GPI, GPM6A, GPM6B, GPNMB, GSTP1, H1-0, H1-10, H1-2, H1-3, H1-4, H1-5, H2AC18, H2AX, H2BC11, H2BC12, H3-3A, H3-7, H4C1, HACD3, HADHA, HADHB, HAGH, HAPLN1, HAPLN2, HBA1, HBB, HEPACAM, HINT1, HK1, HNRNPA0, HNRNPA1, HNRNPA2B1, HNRNPA3, HNRNPC, HNRNPD, HNRNPF, HNRNPH2, HNRNPK, HNRNPL, HNRNPR, HNRNPU, HNRNPUL2, HP, HP1BP3, HPRT1, HPX, HRNR, HSD17B10, HSD17B4, HSP90AA1, HSP90AB1, HSPA12A, HSPA1B, HSPA4, HSPA8, HSPA9, HSPB1, HTATSF1, HTRA1, IARS2, IDH2, IDH3G, IGLL5, IGSF8, ILF3, IMMT, IMPA1, INA, INPP1, IQSEC2, JCAD, JUP, KBTBD11, KCNAB2, KCTD12, KIF7, KNG1, KPLCE, KPRP, KRAS, KRT1, KRT10, KRT14, KRT16, KRT17, KRT2, KRT5, KRT6A, KRT77, KRT78, KRT80, KRT85, KRT9, LAMP2, LANCL1, LASP1, LDHA, LDHB, LGALS1, LGI3, LMNA, LORICRIN, LSM14A, LTF, LUC7L3, LYZ, MACROH2A1, MACROH2A2, MAG, MAOB, MAP1A, MAP1B, MAP2, MAP7D1, MAPRE2, MAPT, MARCKS, MATR3, MBP, MCCC1, MDH1, MDH2, MDK, MECP2, MGST3, MIF, MLC1, MLF2, MOG, MPDZ, MSN, MT-ATP6, MT-CO2, MTURN, MUCL1, MYH7B, MYH9, MYO5A, NADK2, NAMPT, NARS1, NCAM1, NCAM2, NCAN, NDP, NDUFA10, NDUFA11, NDUFA9, NDUFS1, NDUFS7, NDUFV1, NEFH, NEFL, NEFM, NFASC, NKTR, NNT, NOLC1, NONO, NPC2, NPTN, NRCAM, NSF, NTN1, OGDH, OLA1, OXCT1, PABPC1, PACS1, PADI2, PAFAH1B1, PARK7, PARP1, PC, PCBP1, PCBP2, PCCA, PCCB, PCYT2, PDHA1, PDHB, PDXK, PDZD11, PEBP1, PFKM, PFN1, PGAM1, PGK1, PHB2, PIP, PITHD1, PKD2L1, PKM, PKP4, PLCB1, PLCD1, PLEC, PLEKHB1, PLLP, PLP1, PLPP3, POLR2A, PPA2, PPARD, PPIA, PPIG, PPP1CB, PPP2CB, PPP2R2A, PRDX1, PRDX2, PRDX3, PRDX5, PRDX6, PRKACA, PRKACB, PRKCA, PRKCB, PRNP, PRP4K, PRPF38A, PRPF38B, PRPF40A, PRSS3, PRXL2A, PSAP, PSAT1, PSD3, PSIP1, PSMB3, PTBP1, PTGDS, PTN, PUF60, PURA, PYGB, PYGM, QDPR, RAB10, RAB11B, RAB14, RAB1B, RAB2A, RAB3A, RAB3C, RAB5A, RAB5B, RAB5C, RAB6B, RAB6D, RAB7A, RABL6, RAC1, RACK1, RALA, RALB, RALY, RAN, RAP1A, RAP2A, RAP2B, RBM14, RBM25, RBM39, RBMX, RBMXL1, RHOA, RNPS1, RPL11, RPL12, RPL13, RPL13A, RPL14, RPL15, RPL17, RPL18, RPL19, RPL21, RPL23, RPL23A, RPL24, RPL26, RPL27, RPL27A, RPL28, RPL3, RPL31, RPL32, RPL34, RPL35, RPL35A, RPL36, RPL36A, RPL36AL, RPL39, RPL4, RPL6, RPL7, RPL7A, RPL8, RPL9, RPN1, RPS11, RPS14, RPS16, RPS2, RPS23, RPS24, RPS26, RPS3, RPS4X, RPS6, RPS7, RPS8, RPS9, RRBP1, RRS1, RSL1D1, RTN3, S100A7, S100A8, S100A9, S100B, SACM1L, SAFB, SAFB2, SAMM50, SAP18, SARS1, SCAF1, SCAMP5, SCRN1, SDHA, SELENBP1, SEPTIN10, SEPTIN11, SEPTIN2, SEPTIN3, SEPTIN4, SEPTIN5, SEPTIN6, SEPTIN7, SEPTIN8, SEPTIN9, SERPINA1, SERPINB12, SERPINE2, SFPQ, SH3PXD2B, SIRT2, SLC12A5, SLC17A7, SLC1A2, SLC1A3, SLC25A11, SLC25A12, SLC25A22, SLC25A3, SLC25A4, SLC25A6, SLC2A1, SLC2A14, SLC44A1, SLC4A4, SLTM, SNIP1, SNRNP70, SNRPB, SNRPD1, SOD1, SOD3, SON, SPRR2G, SPTAN1, SPTBN1, SQSTM1, SREK1, SRP14, SRRM1, SRRM2, SRSF1, SRSF10, SRSF11, SRSF12, SRSF2, SRSF3, SRSF4, SRSF5, SRSF6, SRSF7, SRSF9, SSBP1, STARD9, STX1B, STXBP1, SUB1, SUCLA2, SUCLG1, SV2A, SV2B, SYN1, SYN2, SYNCRIP, SYNGAP1, SYNGR3, SYNJ1, SYP, SYT1, TADA2B, TAF15, TALDO1, TBC1D10B, TCOF1, TCP1, TF, TGFBI, THAP5, THRAP3, THY1, TJP1, TJP2, TKT, TMT1A, TNIK, TNR, TNS3, TOLLIP, TOP1, TPI1, TPM3, TPP1, TPPP, TPRG1L, TRA2A, TRA2B, TRIM23, TUBA1A, TUBA4A, TUBAL3, TUBB, TUBB2A, TUBB3, TUBB4A, TUBB4B, TUFM, U2AF1, U2AF2, UBB, UCHL1, UGP2, ULK4, UQCR10, UQCRC1, UQCRC2, UQCRFS1, USP5, VAPA, VCAN, VDAC1, VDAC2, VDAC3, VIM, VNN1, VPS26A, WARS1, WDR1, WDR37, WFIKKN1, WNK1, XPNPEP3, XRCC6, YBX1, YES1, YKT6, YTHDC1, YWHAE, YWHAG, YWHAZ, ZC3H13, ZC3H4, ZFYVE21, ZNF365, ZRANB2

Column: 41467_2026_78418_MOESM3_ESM.xlsx-AD-4_pS65-Ub_Peptide-Gene_Symbol
Genes (1006): A2M, ABAT, ABCB1, ABCB11, ABCC4, ABCF1, ABHD10, ABLIM1, ABLIM3, ACAA2, ACACA, ACACB, ACAT1, ACBD5, ACIN1, ACO2, ACOT13, ACOT7, ACOT9, ACP1, ACTB, ACTBL2, ACTC1, ACTG1, ACTG2, ACTN4, ACTR1A, ACTR1B, ACTR3, ACYP2, ADAM22, ADAP1, ADD1, ADD2, ADD3, ADH5, AGRN, AHCY, AHCYL1, AHNAK, AHSA1, AK1, AKR1B1, AKR1C3, ALB, ALDH1A1, ALDH2, ALDH5A1, ALDH6A1, ALDH7A1, ALDH9A1, ALDOA, ALDOC, ALYREF, ANK2, ANK3, ANKS1B, ANLN, ANXA2, AP2A1, AP2A2, AP2B1, AP2M1, AP2S1, AP3D1, APCS, APOA1, APOA2, APOD, APOE, APP, AQP4, ARF3, ARF4, ARG1, ARGLU1, ARHGAP32, ARHGDIA, ARHGDIB, ARHGEF2, ARHGEF6, ARL6IP4, ARL6IP5, ARL8A, ARPC1A, ARPC2, ARPC4, ARRB1, ASRGL1, ASS1, ATIC, ATL1, ATP1A1, ATP1A2, ATP1A3, ATP1B1, ATP1B2, ATP2A2, ATP2B1, ATP2B2, ATP2B4, ATP5F1A, ATP5F1B, ATP5F1C, ATP5ME, ATP5MF, ATP5MG, ATP5MK, ATP6V0A1, ATP6V1A, ATP6V1B2, ATP6V1G2, AZGP1, B2M, BAG2, BAG3, BANF1, BBOX1, BCAN, BCAP31, BCLAF1, BDH2, BLMH, BLVRA, BRIX1, BSG, BSN, BUD13, C18orf63, C1QTNF5, C3, C4A, C4B, CA1, CA2, CACYBP, CADM2, CADM3, CADPS, CALML5, CAMK2A, CAMK2B, CAMK2D, CAMK2G, CAMKV, CANX, CAP1, CAP2, CAPN1, CAPZA1, CAPZA2, CAPZB, CASP14, CBR1, CCDC177, CCDC180, CCDC85B, CCDC92B, CCT3, CCT5, CCT6B, CD44, CD47, CD59, CD81, CD9, CDC42, CDSN, CENPV, CEP170, CFL1, CFL2, CGNL1, CHD4, CHDH, CHTOP, CISD1, CKB, CLDN11, CLIP2, CLTC, CLU, CMAS, CMTM5, CNDP2, CNP, CNRIP1, CNTN1, CNTN2, CNTNAP1, CNTNAP2, COL25A1, COL4A1, COL4A2, COL8A1, CORO1A, CORO2B, COTL1, COX4I1, COX5B, COX7A2, COX7B, CP, CPNE7, CPQ, CRAT, CRIP2, CRMP1, CRTAC1, CRYAB, CRYL1, CRYM, CRYZ, CS, CSNK1A1, CSRP1, CST3, CSTA, CSTB, CTNNB1, CTSB, CTSD, CYB5R1, CYB5R3, CYBRD1, CYC1, CYCS, CYFIP2, DAPK3, DARS1, DCD, DCLK1, DCLK2, DCPH1, DCTN1, DCTN4, DCTN5, DDAH1, DDB1, DDX1, DDX17, DDX23, DDX3X, DDX46, DDX5, DECR1, DEFA1, DEK, DHX9, DIRAS1, DIRAS2, DKC1, DLAT, DLD, DLG4, DNAJA3, DNAJB2, DNAJC9, DNM1, DNM2, DPP6, DPYSL2, DPYSL4, DPYSL5, DSC1, DSG1, DSP, DST, DSTN, DYNC1H1, DYNC1I1, DYNLL1, DYNLRB1, DYNLT3, EBNA1BP2, EEF1A1, EEF1A2, EEF1G, EEF2, EIF2AK2, EIF2B3, EIF4A2, EIF5B, ELOC, ENDOD1, ENO1, ENO2, EPB41L1, EPB41L2, EPB41L3, EPDR1, EPHX1, ERC1, ERH, ERLIN2, ESD, EVI5L, EWSR1, EZR, FAHD1, FAM149B1, FAM199X, FARP1, FASN, FAU, FBL, FBLL1, FBXO2, FGA, FGB, FGG, FHL1, FLG, FLG2, FLNC, FLOT1, FMNL2, FN3K, FN3KRP, FOCAD, FSCN1, FTH1, FTL, FTSJ3, FXR2, GABARAP, GABRA1, GABRB2, GANAB, GAP43, GAPDH, GAR1, GARS1, GAS7, GC, GDA, GDAP1, GDI1, GDI2, GFAP, GGCT, GJA1, GLIPR2, GLO1, GLRX, GLUD1, GLUL, GNAI1, GNAO1, GNAQ, GNAZ, GNB1, GNB2, GNB4, GOT1, GOT2, GPI, GPM6A, GPM6B, GPNMB, GPRC5B, GPX4, GSN, GSR, GSTM3, GSTP1, GTF2IRD2B, H1-0, H1-10, H1-2, H1-3, H1-4, H1-5, H2AC18, H2AX, H2AZ1, H2BC11, H2BC12, H3-3A, H3-7, H4C1, HACD3, HADH, HADHA, HADHB, HAGH, HAPLN1, HAPLN2, HAPLN4, HBA1, HBB, HEPACAM, HINT1, HK1, HMGB1, HMGN4, HNRNPA0, HNRNPA1, HNRNPA2B1, HNRNPA3, HNRNPC, HNRNPD, HNRNPF, HNRNPH2, HNRNPH3, HNRNPK, HNRNPL, HNRNPR, HNRNPU, HNRNPUL1, HNRNPUL2, HP, HP1BP3, HPRT1, HPX, HRNR, HSD17B10, HSD17B4, HSP90AA1, HSP90AB1, HSPA12A, HSPA1B, HSPA2, HSPA4, HSPA8, HSPA9, HSPB1, HSPH1, HTATSF1, HTRA1, IARS2, IDH2, IDH3G, IGLL5, IGSF8, ILF3, IMMT, IMPA1, INA, INPP1, IQSEC2, JCAD, JUP, KBTBD11, KCNAB2, KCTD12, KHDRBS1, KIF5C, KIF7, KNG1, KNTC1, KPLCE, KPRP, KRAS, KRT1, KRT10, KRT14, KRT16, KRT17, KRT19, KRT2, KRT5, KRT6A, KRT6B, KRT73, KRT77, KRT78, KRT80, KRT85, KRT9, LAMP2, LANCL1, LAP3, LASP1, LDHA, LDHB, LGALS1, LGI3, LMNA, LMNB2, LORICRIN, LSM14A, LSM4, LTF, LUC7L2, LUC7L3, LYZ, MACROH2A1, MACROH2A2, MAG, MAL2, MAOB, MAP1A, MAP1B, MAP1LC3B2, MAP2, MAP2K1, MAP7, MAP7D1, MAPRE2, MAPRE3, MAPT, MARCKS, MARK1, MAT2A, MATR3, MBP, MCCC1, MDH1, MDH2, MDK, MECP2, MGST1, MGST3, MIF, MLC1, MLF2, MOBP, MOG, MPDZ, MRAS, MSN, MT-ATP6, MT-CO2, MTURN, MUCL1, MYADM, MYDGF, MYH10, MYH7B, MYH9, MYO5A, NACA, NADK2, NADSYN1, NAMPT, NARS1, NAXD, NBR1, NCAM1, NCAM2, NCAN, NCK2, NDP, NDUFA10, NDUFA11, NDUFA12, NDUFA13, NDUFA9, NDUFS1, NDUFS4, NDUFS7, NDUFV1, NEFH, NEFL, NEFM, NFASC, NFIA, NIPSNAP3A, NKAP, NKTR, NNT, NOLC1, NONO, NOP56, NOP58, NPC2, NPM1, NPTN, NRCAM, NRGN, NRXN1, NSF, NTN1, NUCLEOLIN, NUMA1, OGDH, OLA1, OTUB1, OXCT1, OXSR1, PA2G4, PABPC1, PACS1, PADI2, PAFAH1B1, PAK5, PARK7, PARP1, PC, PCBP1, PCBP2, PCCA, PCCB, PCLO, PCMT1, PCYT2, PDHA1, PDHB, PDXK, PDZD11, PEBP1, PFKM, PFKP, PFN1, PFN2, PGAM1, PGK1, PGM2, PHB1, PHB2, PHLDB1, PHPT1, PHYHIPL, PIK3R1, PIP, PIP4K2A, PITHD1, PKD2L1, PKM, PKP1, PKP4, PLCB1, PLCB4, PLCD1, PLEC, PLEKHA7, PLEKHB1, PLLP, PLP1, PLPP3, PNN, POLR2A, PPA2, PPARD, PPIA, PPIG, PPP1CB, PPP2CB, PPP2R2A, PPP3CA, PRDX1, PRDX2, PRDX3, PRDX5, PRDX6, PRKACA, PRKACB, PRKCA, PRKCB, PRKCG, PRNP, PRP4K, PRPF19, PRPF38A, PRPF38B, PRPF40A, PRPF40B, PRRT2, PRSS3, PRXL2A, PSAP, PSAT1, PSD3, PSIP1, PSMA2, PSMA6, PSMB3, PSMB4, PTBP1, PTGDS, PTGR1, PTN, PTPN11, PUF60, PURA, PYGB, PYGM, QDPR, RAB10, RAB11B, RAB11FIP5, RAB14, RAB18, RAB1A, RAB1B, RAB21, RAB2A, RAB35, RAB3A, RAB3C, RAB5A, RAB5B, RAB5C, RAB6A, RAB6B, RAB6D, RAB7A, RABL6, RAC1, RACK1, RALA, RALB, RALY, RAN, RAP1A, RAP1B, RAP2A, RAP2B, RBBP4, RBM14, RBM20, RBM25, RBM39, RBMX, RBMX2, RBMXL1, RHOA, RHOB, RHOG, RNF126, RNH1, RNPS1, RPL10, RPL10A, RPL11, RPL12, RPL13, RPL13A, RPL14, RPL15, RPL17, RPL18, RPL18A, RPL19, RPL21, RPL22, RPL23, RPL23A, RPL24, RPL26, RPL27, RPL27A, RPL28, RPL29, RPL3, RPL31, RPL32, RPL34, RPL35, RPL35A, RPL36, RPL36A, RPL36AL, RPL39, RPL4, RPL5, RPL6, RPL7, RPL7A, RPL8, RPL9, RPN1, RPS11, RPS13, RPS14, RPS15A, RPS16, RPS2, RPS20, RPS23, RPS24, RPS26, RPS3, RPS4X, RPS6, RPS7, RPS8, RPS9, RRBP1, RRS1, RSL1D1, RSRC2, RTN3, RTN4, RYR3, S100A7, S100A8, S100A9, S100B, SACM1L, SAFB, SAFB2, SAMM50, SAP18, SARS1, SART1, SCAF1, SCAMP4, SCAMP5, SCCPDH, SCRN1, SDHA, SELENBP1, SELENOS, SEPTIN10, SEPTIN11, SEPTIN2, SEPTIN3, SEPTIN4, SEPTIN5, SEPTIN6, SEPTIN7, SEPTIN8, SEPTIN9, SERPINA1, SERPINA3, SERPINB12, SERPINE2, SF3A2, SF3B1, SFPQ, SFXN1, SH3PXD2B, SHANK3, SIRPA, SIRT2, SLC12A5, SLC16A1, SLC17A7, SLC1A2, SLC1A3, SLC25A11, SLC25A12, SLC25A22, SLC25A3, SLC25A4, SLC25A6, SLC2A1, SLC2A14, SLC44A1, SLC4A4, SLC6A1, SLTM, SNIP1, SNRNP27, SNRNP70, SNRPB, SNRPD1, SNRPD2, SNRPD3, SNRPF, SNTA1, SOD1, SOD2, SOD3, SON, SORBS2, SPEN, SPOCK2, SPRR2G, SPTAN1, SPTBN1, SPZ1, SQSTM1, SREK1, SRP14, SRP72, SRRM1, SRRM2, SRSF1, SRSF10, SRSF11, SRSF12, SRSF2, SRSF3, SRSF4, SRSF5, SRSF6, SRSF7, SRSF9, SSBP1, STARD9, STRAP, STX1B, STXBP1, SUB1, SUCLA2, SUCLG1, SV2A, SV2B, SYN1, SYN2, SYN3, SYNCRIP, SYNGAP1, SYNGR3, SYNJ1, SYNM, SYP, SYT1, TADA2B, TAF15, TALDO1, TAOK1, TAOK2, TBC1D10B, TCAIM, TCOF1, TCP1, TECR, TENM3, TF, TGFBI, TGM3, THAP5, THRAP3, THY1, TINAGL1, TJP1, TJP2, TKT, TMED10, TMEM132B, TMEM215, TMEM33, TMT1A, TNIK, TNR, TNS3, TOLLIP, TOP1, TPI1, TPM3, TPP1, TPPP, TPRG1L, TRA2A, TRA2B, TRAPPC2L, TRIM2, TRIM23, TSPYL2, TSTD1, TTR, TUBA1A, TUBA4A, TUBA8, TUBAL3, TUBB, TUBB2A, TUBB3, TUBB4A, TUBB4B, TUFM, TWF2, U2AF1, U2AF2, U2SURP, UBB, UCHL1, UGP2, ULK4, UQCR10, UQCRC1, UQCRC2, UQCRFS1, UQCRQ, USP5, VAPA, VCAN, VCP, VDAC1, VDAC2, VDAC3, VIM, VNN1, VPS26A, VPS26B, VPS29, WARS1, WDR1, WDR13, WDR37, WFIKKN1, WNK1, XPC, XPNPEP3, XRCC5, XRCC6, YBX1, YES1, YKT6, YTHDC1, YWHAE, YWHAG, YWHAH, YWHAZ, ZC2HC1A, ZC3H13, ZC3H4, ZCCHC10, ZFYVE21, ZNF365, ZNF512, ZRANB2

Column: 41467_2026_78418_MOESM3_ESM.xlsx-AD-5_IgG_Protein-Gene_Symbol; 41467_2026_78418_MOESM3_ESM.xlsx-AD-5_IgG_Peptide-Gene_Symbol
Genes (594): ABAT, ACAA2, ACACA, ACAT1, ACBD5, ACO2, ACOT13, ACOT7, ACOT9, ACTB, ACTBL2, ACTC1, ACTG1, ACTG2, ACTN4, ACTR1A, ACTR1B, ACYP2, ADAP1, ADARB2, ADD1, ADD2, ADD3, AGAP3, AHCY, AHSA1, AK1, AK4, AKR1B1, AKR1C3, ALB, ALDH2, ALDH5A1, ALDH6A1, ALDH9A1, ALDOA, ALDOC, AMER3, ANK2, ANXA2, AP2A1, AP2B1, AP2M1, AP2S1, APCS, APOD, APP, AQP4, ARF3, ARHGAP32, ARHGDIA, ARL6IP5, ARL8A, ARPC1A, ARPC2, ARPC3, ARPC4, ASRGL1, ATIC, ATP1A1, ATP1A2, ATP1A3, ATP1B1, ATP1B2, ATP2B1, ATP2B2, ATP2B4, ATP5F1A, ATP5F1B, ATP5F1C, ATP5F1E, ATP5IF1, ATP5MC3, ATP5ME, ATP5MF, ATP5MG, ATP5PO, ATP6V0A1, ATP6V0C, ATP6V0D1, ATP6V1A, ATP6V1B2, ATP6V1G2, BASP1, BCAN, BCKDHA, BLMH, BLVRB, BSG, BSN, C18orf63, C2CD4C, CA1, CA2, CA4, CACYBP, CADM2, CADM3, CADPS, CALML5, CAMK2A, CAMK2B, CAMK2G, CAP1, CAP2, CAPZA1, CAPZA2, CAPZB, CASP14, CBR1, CCDC144A, CCL8, CD47, CD9, CDC42, CDSN, CEND1, CFL1, CHD6, CISD1, CKB, CKMT1A, CLDN11, CLTC, CNP, CNRIP1, CNTN1, CNTNAP1, CORO1A, CORO2B, COTL1, COX4I1, COX5B, COX6C, COX7A2, COX7B, COXFA4, CP, CPNE7, CRMP1, CRYAB, CRYM, CRYZ, CS, CSNK2A1, CSRP1, CST3, CT45A6, CTSD, CYB5R3, CYCS, CYP2A13, DAPK1, DCD, DCLK1, DDAH1, DDX3X, DDX5, DECR1, DEFA1, DGLUCY, DLAT, DLD, DLG4, DLGAP1, DLST, DNAH5, DNAJA3, DNAJB2, DNAJB6, DNM1, DOCK1, DOK5, DPP6, DPYSL2, DPYSL3, DPYSL4, DPYSL5, DSC1, DSG1, DSP, DSTN, DYNC1H1, DYNLRB1, ECHS1, EEF1A1, EEF1A2, EEF2, EIF4A2, ENO1, ENO2, EPB41L1, EPB41L2, EPB41L3, EPDR1, ETFA, EZR, FARSA, FASN, FAU, FBXO2, FLG2, FLOT1, FN3K, FN3KRP, FOCAD, FSCN1, FTH1, GAP43, GAPDH, GDA, GDAP1, GDI1, GFAP, GLMN, GLS, GLUD1, GLUL, GNAI1, GNAO1, GNAQ, GNAZ, GNB1, GNB2, GOT1, GOT2, GPI, GPM6A, GPM6B, GSS, GSTM3, GTF2IRD2B, H1-0, H1-3, H2AC4, H2AX, H2BC11, H2BC12, H3-3A, H4C1, HACD3, HADH, HADHA, HADHB, HAGH, HAPLN1, HAPLN2, HAPLN4, HBA1, HBB, HEPACAM, HINT1, HK1, HK2, HLCS, HNRNPA0, HNRNPA1, HNRNPA2B1, HNRNPA3, HNRNPC, HNRNPD, HNRNPH1, HNRNPH3, HNRNPK, HPRT1, HRAS, HRNR, HSD17B10, HSD17B4, HSP90AA1, HSP90AB1, HSPA12A, HSPA1B, HSPA8, HSPA9, HSPB1, HYOU1, IARS2, IDH2, IDH3G, IFIT1, IGLL5, IGSF8, IMMT, INA, IQSEC2, JUP, KBTBD11, KCNAB1, KCTD16, KCTD19, KIAA1614, KIF20B, KPLCE, KPRP, KRT1, KRT10, KRT14, KRT16, KRT17, KRT2, KRT5, KRT6A, KRT72, KRT78, KRT9, LDHA, LDHB, LGALS1, LONP1, LORICRIN, MACROH2A1, MAP1A, MAP1B, MAP2, MAP2K1, MAPT, MARCKS, MAT2A, MBP, MCCC1, MDH1, MDH2, MDK, MDN1, ME3, MGST3, MIF, MLF2, MOG, MPP2, MRAS, MSN, MT-CO2, MTCH1, MYDGF, MYH10, MYO5A, NADK2, NCAM1, NCAN, NCEH1, NDUFA10, NDUFA12, NDUFA13, NDUFA9, NDUFB10, NDUFS1, NDUFS2, NDUFS4, NDUFS7, NDUFV1, NEFH, NEFL, NEFM, NFASC, NFS1, NIPSNAP1, NIPSNAP3A, NIPSNAP3B, NNT, NONO, NPTN, NRCAM, NSF, OGDH, OLA1, OR1B1, ORC1, OXCT1, PADI2, PAFAH1B1, PARK7, PC, PCBP2, PCCA, PCCB, PCLO, PCMT1, PCYT2, PDHA1, PDHB, PDXK, PEBP1, PEX12, PFKM, PFN1, PFN2, PGAM1, PGK1, PHB1, PHB2, PHPT1, PIP, PITHD1, PKD2L1, PKM, PLD3, PLEC, PLP1, POTEE, PPIA, PPIB, PPP2R2D, PPP3CA, PRDX1, PRDX2, PRDX3, PRDX5, PRDX6, PRKACB, PRKAR2B, PRKCA, PRNP, PRR23A, PRRT2, PRSS1, PRSS3, PSD3, PSMA6, PSMB1, PSMB4, PSMB5, PURA, PYGB, PYGM, QDPR, RAB10, RAB11B, RAB11FIP5, RAB14, RAB1B, RAB21, RAB26, RAB2A, RAB3A, RAB3C, RAB5A, RAB5B, RAB5C, RAB6A, RAB6B, RAB7A, RAC1, RALA, RAN, RAP1B, RAP2A, RBM14, RHOC, RPL11, RPL12, RPL13, RPL13A, RPL14, RPL18, RPL21, RPL23, RPL23A, RPL24, RPL26, RPL27, RPL27A, RPL28, RPL3, RPL31, RPL32, RPL35, RPL35A, RPL36, RPL38, RPL39, RPL7, RPL7A, RPL8, RPL9, RPN1, RPS13, RPS14, RPS15, RPS15A, RPS16, RPS20, RPS24, RPS26, RPS3, RPS4X, RPS7, RPS9, RTN3, S100A9, SARS2, SCAMP5, SCCPDH, SCRN1, SDHA, SDR39U1, SELENBP1, SEPTIN11, SEPTIN2, SEPTIN3, SEPTIN4, SEPTIN5, SEPTIN6, SEPTIN7, SEPTIN8, SEPTIN9, SF3A2, SFPQ, SGIP1, SH3D19, SIRPA, SIRT2, SIRT5, SLC12A6, SLC17A7, SLC1A2, SLC1A3, SLC22A9, SLC25A11, SLC25A12, SLC25A22, SLC25A3, SLC25A4, SLC25A5, SLC25A6, SLC6A1, SNRPD1, SNRPD3, SNTB2, SOD1, SPTAN1, SPTBN1, SRSF3, SSBP1, STXBP1, SUB1, SUCLA2, SUCLG1, SV2A, SV2B, SYN1, SYN2, SYN3, SYNGR3, SYNJ1, SYP, SYT1, TADA2B, TALDO1, TBCB, TCP1, THAP5, THY1, TKT, TNR, TOLLIP, TOP2A, TPI1, TPP1, TPPP, TTC39C, TUBA1A, TUBA4A, TUBB, TUBB2A, TUBB3, TUBB4A, TUBB4B, TUBB6, TUFM, TUSC2, UCHL1, UGP2, UQCR10, UQCRC1, UQCRC2, UQCRFS1, UQCRQ, USP9X, VCAN, VCP, VDAC1, VDAC2, VDAC3, VIM, VPS13C, VPS26B, VPS29, WDR1, YWHAE, YWHAG, YWHAH, YWHAZ
